Source: Rummagene, which extracts columns of genes from supplementary tables. Genes are given as human symbols even where the study used another organism, and not in the table's order.

Genes (10): BBS4 CEP104 DNAJB6 DNALI1 IFT140 IFT46 IFT74 IFT88 KIF19 MAK
Column: pgen.1009052.s010.xlsx-Sheet1-Human_gene
Caption: ; **S4 Table**  Potential NEKL-4 substrates.Based on phosphoproteomics data for NEK10 from Chivukula et al, Fig 4F [26]. Original list contains genes with phosphopeptides depleted more than twofold upon NEK10 deletion in human bronchial epithelial cell (HBEC) culture. This list contains genes with known C. elegans homologs from the following relevant classes in the NEK10 list: axonemal dyneins and assembly factors, kinesins, intraflagellar transport, ciliary length control.(XLSX)  Click here for additional data file

Paper: PMC7592914
